Paper: PMC12644648
Gene lists read by software from the paper's tables and supplementary files (Rummagene). Names were converted to human gene symbols, whatever the organism studied; row order is not kept.

Column: 41467_2025_65304_MOESM7_ESM.xlsx-Anoph_fitness_genes-Unnamed_9
Genes (1161): AAMP AARS1 AASDHPPT ABCE1 ABCF1 ACACA ACAD8 ACLY ACO2 ACTB ACTL6A ACTR1A ACTR3 ACTR5 ACTR6 ACVR1 ADAT3 ADSL ADSS2 AFG3L2 AGO2 AHCTF1 AK2 AK6 AKIRIN2 AKT2 ALDOC ALG1 ALG11 ALG13 ALG6 ALKBH4 ANAPC2 ANAPC4 ANAPC5 ANKHD1-EIF4EBP3 ANKRD49 ANLN ARCN1 ARF4 ARFGEF1 ARFRP1 ARID2 ARID4B ARID5B ARIH1 ARL2 ARPC1A ATP23 ATP2A2 ATP5F1A ATP5F1C ATP5ME ATP5PB ATP5PD ATP5PO ATP6AP1 ATP6AP2 ATP6V0B ATP6V0C ATP6V0E1 ATP6V1A ATP6V1C1 ATP6V1F ATP6V1H ATP9B ATPAF2 ATXN7L3 AURKB BAG6 BCAS2 BCL9 BET1 BMI1 BMS1 BNIP1 BOP1 BORA BRAP BRAT1 BRF1 BRIX1 BRPF1 BTBD18 BTF3 BTRC BUB1B BUB3 BUD23 BUD31 BYSL C1D C6orf136 C9orf78 CAAP1 CABIN1 CACTIN CAND1 CARS1 CARS2 CBLL1 CBX3 CC2D1A CCNC CCNE2 CCNK CCNL2 CCNY CCT2 CCT4 CCT5 CCT6A CCT7 CCT8 CDC16 CDC20 CDC23 CDC25A CDC37 CDC7 CDC73 CDCA8 CDIN1 CDK1 CDK10 CDK11B CDK6 CDS1 CDT1 CEBPZ CERS5 CFL1 CHAF1B CHD5 CHEK1 CHERP CHM CHMP2A CHMP4B CHORDC1 CHP1 CHPT1 CHTF18 CIAO1 CIAO2B CIAO3 CIAPIN1 CIT CKS1B CLASP1 CLK1 CLNS1A CLP1 CLTC CMPK1 CMTR1 CNBP CNOT10 CNOT11 CNOT3 CNOT7 COASY COG1 COG3 COPB1 COPB2 COPE COPG2 COPS3 COPS4 COPS5 COPS6 COPZ1 COQ2 COQ3 COQ6 COQ7 COX10 COX15 COX17 COX5B COX6C COX7A1 CPLX1 CPSF1 CPSF2 CPSF3 CPSF4 CRLS1 CRNKL1 CRYZ CSNK1A1 CSNK2A1 CSNK2B CSTF1 CSTF2T CTBP2 CTCF CTPS1 CTR9 CTSB CTU1 CTU2 CUL3 CUX2 CYC1 CYCS DAP3 DARS1 DARS2 DAZAP1 DCAF1 DCAF10 DCAF12 DCAF13 DCP1B DCP2 DCTN3 DCTN6 DCUN1D5 DDA1 DDB1 DDOST DDX17 DDX18 DDX27 DDX28 DDX3Y DDX4 DDX46 DDX47 DDX49 DDX51 DDX54 DDX55 DDX56 DDX6 DENR DGCR8 DHPS DHX15 DHX33 DHX37 DIAPH2 DICER1 DIMT1 DLD DLST DMXL2 DNAAF10 DNAAF5 DNAJA3 DNAJA4 DNAJB11 DNAJC13 DNAJC17 DNAJC19 DNAJC24 DNLZ DNM1L DOHH DONSON DOP1A DPAGT1 DPH2 DPH3 DPH6 DPP10 DROSHA DSCC1 DUT DYNC1I2 DYNLL2 E2F1 E2F4 EAF1 EARS2 EBNA1BP2 ECSIT EDC4 EED EEF1G EEF2 EFL1 EFR3A EFTUD2 EIF1AD EIF1AY EIF1B EIF2B1 EIF2B2 EIF2B3 EIF2B5 EIF2S1 EIF3A EIF3D EIF3E EIF3F EIF3H EIF3I EIF3K EIF3L EIF4A3 EIF4E EIF5 EIF5A EIF5B EIF6 ELAC2 ELL ELOC ELP1 ELP2 ELP3 EMC1 EMC2 EMC4 EMG1 EMSY EPN1 ERAL1 ESCO2 EXO1 EXOC3 EXOC4 EXOC5 EXOC6B EXOSC1 EXOSC10 EXOSC5 EXOSC6 EXOSC7 EXOSC9 EXT1 F10 FARS2 FARSB FASN FASTKD5 FAU FBL FCF1 FDX2 FDXR FEN1 FH FIGNL1 FKBP1A FKBP6 FLII FNTA FOXB2 FOXK1 FRK FTSJ3 FXN GABPA GABPB2 GAD1 GANAB GAPDH GAR1 GARS1 GATA1 GATB GATC GBF1 GDI1 GEMIN2 GET1 GFER GFM1 GFM2 GIGYF2 GINS1 GMCL1 GMNN GMPPB GMPS GNB1L GOLT1B GOSR2 GOT2 GPAM GPHRA GPKOW GPS1 GSPT1 GTF2A1 GTF2B GTF2E1 GTF2E2 GTF2F1 GTF2F2 GTF2H2C GTF3A GTF3C1 GTF3C6 GTPBP1 GTPBP2 GTPBP4 GTSF1 H2AZ1 H3-3B HARBI1 HARS1 HASPIN HAUS6 HCCS HCFC1 HDAC3 HEATR1 HEATR3 HEATR6 HEMK2 HENMT1 HIGD2B HINT1 HIPK2 HIRA HIVEP1 HMGB2 HNRNPA2B1 HSD17B10 HSP90AB1 HSPA4 HSPA9 HSPE1 HYOU1 IARS1 IGBP1 IGF2BP1 IMP3 IMPDH1 ING4 INO80 INTS13 INTS3 INTS6 INTS8 INTS9 IPO11 IPO13 IPO5 ISCA1 ISCA2 ISCU ITFG1 IVNS1ABP JADE2 KANSL2 KANSL3 KARS1 KAT2A KAT8 KIF11 KIF14 KMT2A KNTC1 KPNA4 KRR1 KSR2 L3MBTL4 LAMTOR2 LAMTOR3 LARS1 LAS1L LIAS LIG1 LIN52 LIN54 LIN9 LIPT2 LMNB2 LONP1 LPIN2 LRPPRC LRR1 LSM1 LSM14B LSM3 LSM5 LUC7L3 LYAR MAEL MAGOH MAP2K1 MAPK1 MARK1 MASTL MAX MBTPS1 MCAT MCM3 MCM3AP MCM4 MCM6 MCM7 MCOLN3 MCTS1 MDH2 MDN1 MECOM MED10 MED15 MED17 MED18 MED21 MED23 MED24 MED30 MED31 MED6 MED9 MEN1 MEPCE METTL16 MFN2 MMS19 MOCS3 MOV10L1 MRE11 MRPL11 MRPL12 MRPL14 MRPL2 MRPL22 MRPL27 MRPL32 MRPL34 MRPL37 MRPL38 MRPL40 MRPL45 MRPL46 MRPL47 MRPL48 MRPL49 MRPL51 MRPL53 MRPL55 MRPL9 MRPS11 MRPS12 MRPS14 MRPS18A MRPS18B MRPS2 MRPS30 MRPS5 MRPS6 MRPS7 MRRF MSTO1 MTG2 MTIF2 MTOR MTPAP MTREX MTRF1L MTX2 MTX3 MYC MYEF2 MYH10 MZT1 NAA10 NAA16 NAA20 NAA38 NAA50 NABP1 NADK2 NAE1 NAPA NARS1 NARS2 NAT10 NCAPG NCAPH NCBP1 NCBP2 NCOA6 NDOR1 NDUFA11 NDUFA13 NDUFA5 NDUFA8 NDUFA9 NDUFAF1 NDUFB1 NDUFB10 NDUFB7 NDUFC2 NDUFS2 NDUFS3 NDUFS5 NDUFS7 NDUFS8 NDUFV1 NDUFV2 NEDD1 NEK8 NELFB NELFCD NFAT5 NFS1 NFYA NFYB NGRN NHP2 NIP7 NKAP NLE1 NMD3 NMT1 NOA1 NOB1 NOL10 NOL11 NOL6 NOM1 NOP10 NOP14 NOP2 NOP53 NOP56 NOP58 NOVA1 NPLOC4 NRBP1 NSFL1C NUBP1 NUBP2 NUBPL NUDT21 NUP107 NUP155 NUP205 NUP35 NUP88 NUS1 NVL NXT1 OMD ORC1 ORC2 ORC4 ORC5 ORC6 OSGEP OST4 OTUD5 OXA1L OXCT2 OXSR1 PABPC1 PAFAH1B1 PAK1IP1 PAM16 PAPOLG PARS2 PAXIP1 PBRM1 PCID2 PCYT1A PCYT2 PDE6D PDPK1 PDS5B PES1 PET100 PET117 PFN1 PGD PGGT1B PGLS PGS1 PHB1 PHF1 PHF12 PHF20 PHF5A PHF7 PI4KA PIAS1 PIGG PIGL PIK3CD PIK3R1 PIK3R4 PIKFYVE PISD PIWIL1 PLK1 PMPCA PMPCB PNPT1 POC1A POLA2 POLD1 POLD2 POLE2 POLG POLR1B POLR1C POLR1D POLR1E POLR1F POLR2A POLR2B POLR2E POLR2F POLR2G POLR2J POLR2L POLR3A POLR3D POLR3F POLR3H POP1 POP4 POP5 POP7 POU4F2 PPA1 PPP2CA PPP2R1A PPP2R5E PPP4C PPP4R2 PPP6R2 PRC1 PREB PRELID1 PRELID3B PRIM1 PRIM2 PRKDC PRMT1 PRPF31 PRPF38A PRPF4 PRPF6 PRPS1 PSIP1 PSMA1 PSMA2 PSMA3 PSMA4 PSMA5 PSMA7 PSMB2 PSMB4 PSMB5 PSMB6 PSMC2 PSMC3 PSMC4 PSMC5 PSMC6 PSMD1 PSMD11 PSMD12 PSMD13 PSMD14 PSMD2 PSMD3 PSMD4 PSMF1 PTAR1 PTCD1 PTCD2 PTCD3 PTCH2 PTP4A1 PTPMT1 PTPN23 PTRH2 PUF60 PUM2 PWP2 QRSL1 RAB11A RAB6A RABL3 RACGAP1 RACK1 RAD1 RAD17 RAD9A RAE1 RAN RAP2B RBBP4 RBBP5 RBBP6 RBM8A RBMX2 RBSN RCC1 RCC2 RCL1 RCOR1 RER1 REXO5 RFC2 RFC3 RFC4 RFC5 RFT1 RHEB RHOC RICTOR RINT1 RIOK1 RMI1 RMND1 RMP64 RNF126 RNF2 RNF20 RNGTT ROMO1 RPA2 RPAIN RPAP1 RPL10A RPL10L RPL11 RPL12 RPL13 RPL13A RPL15 RPL17 RPL18 RPL18A RPL21 RPL22 RPL24 RPL26 RPL27 RPL27A RPL30 RPL31 RPL32 RPL34 RPL35 RPL35A RPL36 RPL37 RPL37A RPL39 RPL4 RPL5 RPL6 RPL7 RPL8 RPL9 RPLP0 RPLP1 RPLP2 RPN1 RPN2 RPP30 RPS10 RPS12 RPS13 RPS14 RPS15 RPS15A RPS16 RPS17 RPS19 RPS2 RPS20 RPS21 RPS23 RPS24 RPS27 RPS28 RPS29 RPS3 RPS3A RPS4X RPS5 RPS6 RPS6KA4 RPS7 RPS8 RPS9 RPSA RRAGB RRM1 RRM2 RRN3 RRP12 RRP15 RRP7A RRS1 RSL1D1 RSL24D1 RTCB RTEL1 RUVBL2 SAMD12 SAMM50 SAP30BP SAR1B SARS2 SART3 SATB2 SCAP SCCPDH SCD5 SCFD1 SCML2 SCO1 SDAD1 SEC11C SEC13 SEC23A SEC31A SEC61A2 SEC63 SEPHS1 SEPTIN7 SETDB1 SF3A1 SF3A2 SF3B2 SF3B3 SF3B4 SF3B6 SHOC2 SIAH1 SKIC2 SKP1 SLC17A2 SLC25A25 SLC25A26 SLC25A28 SLC25A32 SLC26A11 SLC30A1 SLC31A1 SLC35B1 SLC36A2 SLC36A3 SLC6A16 SLMAP SMAD1 SMAD4 SMARCA1 SMC2 SMC3 SMC5 SMC6 SMG5 SMN2 SMU1 SNAPC4 SNF8 SNRNP200 SNRNP70 SNRPA1 SNRPD1 SNRPD2 SNRPD3 SNRPG SNRPN SNU13 SNUPN SNW1 SPCS2 SREBF1 SRP14 SRP54 SRP68 SRP9 SRPRA SRRD SRSF11 SRSF2 SRSF4 SSRP1 STIP1 STK11 STK40 STRADA STX18 STX1A STX5 SUDS3 SUMO2 SUPT16H SUPT5H TADA2B TADA3 TAF11 TAF12 TAF2 TAF5 TAF5L TAF6 TAF6L TAF8 TAF9B TARDBP TARS1 TBCB TBCE TBL1X TBPL2 TBX5 TCP1 TDRD12 TDRD5 TEFM TELO2 TENT4A TFAM TFB2M TFPT TGIF2 THOC2 THOC3 TIGD2 TIMELESS TIMM10 TIMM29 TIMM44 TIMM9 TIMMDC1 TIPRL TKTL2 TLK1 TM7SF2 TMEM126A TMEM135 TMEM209 TOMM20 TONSL TOP1 TOP2A TOP3A TP53RK TPI1 TPT1 TRAPPC1 TRAPPC2 TRAPPC3 TRAPPC4 TRAPPC6B TRAPPC8 TRMT1 TRMT112 TRRAP TRUB2 TSEN2 TSFM TSLIG1 TSR1 TSR2 TTC27 TTC9C TTF2 TTI1 TUBB TUBG1 TUBGCP2 TUFM TXN2 TXNDC15 TXNL4A TXNRD2 TYMS U2AF1 U2AF2 UBA2 UBA52 UBE2C UBE2G1 UBE2I UBL5 UBQLN1 UBR5 UBTF UCKL1 UFD1 UFL1 UPF1 UPF2 UPF3A UQCC2 UQCR10 UQCRB UQCRC2 URI1 URM1 USO1 USP22 USP39 USP45 USP8 UTP20 UTP23 UTP25 UTP4 UTP6 UVRAG VAC14 VAMP1 VARS1 VCP VDAC3 VMA12 VPS16 VPS18 VPS29 VPS36 VPS39 VPS72 VRK3 WARS2 WAS WDFY2 WDR12 WDR18 WDR3 WDR33 WDR43 WDR55 WDR82 XPO1 XPO5 XRCC5 XRN1 XRN2 YARS1 YARS2 YEATS4 YJU2 YKT6 YME1L1 YPEL5 ZC3H18 ZC3H3 ZC3H6 ZEB1 ZFX ZNF232 ZNF277 ZNF280C ZNF318 ZNF593 ZNF814 ZNHIT2 ZPR1 ZSCAN29 ZWILCH

Column: 41467_2025_65304_MOESM7_ESM.xlsx-Anoph_fitness_genes-Unnamed_11
Genes (382): AARS1 ABCE1 ABCF1 ACTB ACTL6A ADSL ADSS2 ALG1 ANAPC2 ANAPC4 ANAPC5 ARCN1 ARIH1 ARL2 ATP2A2 ATP5F1A ATP5F1C ATP5PO ATP6V0B ATP6V0C ATP6V1A AURKB BUB1B BUB3 BUD23 BUD31 BYSL CCNK CCT2 CCT4 CCT5 CCT6A CCT7 CCT8 CDC16 CDC20 CDC37 CDC73 CDK1 CDT1 CEBPZ CFL1 CHAF1B CHEK1 CHERP CHMP2A CIAO1 CIAO2B CIAO3 CLNS1A CLP1 CLTC CMPK1 CMTR1 CNOT3 COPB1 COPB2 COPS3 COPS6 COPZ1 COX10 COX15 COX5B CPSF1 CPSF2 CPSF3 CPSF4 CRNKL1 CTPS1 CTR9 CYCS DDB1 DDOST DDX18 DDX27 DDX47 DDX49 DDX55 DDX56 DGCR8 DHPS DHX15 DHX33 DHX37 DIMT1 DLST DNAAF10 DNAJA3 DONSON DPAGT1 DYNC1I2 EEF2 EFTUD2 EIF2B1 EIF2B3 EIF2B5 EIF2S1 EIF3A EIF3D EIF3I EIF4A3 EIF5A EIF5B EIF6 ELAC2 ELL EXOSC6 EXOSC7 FARS2 FARSB FAU FNTA FTSJ3 GABPA GAPDH GFM1 GMPPB GMPS GPS1 GSPT1 GTF2B GTF2H2C GTF3A GTF3C1 GTPBP4 HARS1 HCFC1 HDAC3 HEATR1 HSD17B10 HSPA9 IARS1 IGBP1 IMP3 INTS3 INTS8 INTS9 IPO13 ISCU KANSL3 KARS1 KAT8 KIF11 KRR1 LARS1 LAS1L LONP1 LRR1 LUC7L3 MAGOH MASTL MCM3 MCM3AP MCM4 MCM7 MDN1 MED18 MED30 MEPCE METTL16 MRPL38 MRPL45 MRPL46 MRPL53 MRPS14 MSTO1 MTG2 MYC NAA10 NAA38 NAA50 NAPA NARS1 NAT10 NCBP1 NCBP2 NDUFA13 NELFB NHP2 NIP7 NKAP NLE1 NMD3 NMT1 NOL10 NOL11 NOL6 NOP2 NOP56 NPLOC4 NUDT21 NUP155 NUP88 NUS1 NVL ORC6 OSGEP PABPC1 PAFAH1B1 PAK1IP1 PCID2 PFN1 PGGT1B PHB1 PHF5A PLK1 PMPCA PMPCB POLA2 POLR1B POLR1C POLR2A POLR2B POLR2E POLR2G POLR2L POLR3A POLR3H POP1 POP5 PPA1 PPP2CA PPP4C PREB PRELID1 PRELID3B PRIM1 PRMT1 PRPF31 PRPF38A PRPF4 PSMA1 PSMA2 PSMA3 PSMA4 PSMA5 PSMA7 PSMB2 PSMB4 PSMC2 PSMC3 PSMC5 PSMC6 PSMD1 PSMD11 PSMD12 PSMD13 PSMD14 PSMD3 PSMD4 PTPN23 PUF60 PWP2 RACGAP1 RACK1 RAE1 RAN RBBP6 RBM8A RCC1 RCL1 RFC2 RFC4 RFC5 RHEB RMP64 RNF20 RNGTT ROMO1 RPA2 RPL10A RPL11 RPL12 RPL13 RPL18 RPL18A RPL24 RPL27 RPL27A RPL30 RPL35 RPL35A RPL36 RPL37A RPL4 RPL6 RPL8 RPLP0 RPLP1 RPLP2 RPS12 RPS13 RPS15A RPS16 RPS19 RPS2 RPS20 RPS21 RPS23 RPS3 RPS4X RPS5 RPS6 RPS7 RPS8 RRM1 RRP12 RRS1 RTCB RUVBL2 SAMM50 SARS2 SART3 SDAD1 SEC13 SF3A2 SF3B2 SF3B3 SKP1 SLC35B1 SMC2 SMU1 SNAPC4 SNRNP200 SNRNP70 SNRPA1 SNRPD1 SNRPD2 SNRPD3 SNU13 SNW1 SRSF2 SUPT5H TAF6 TARS1 TCP1 TELO2 TFAM THOC2 THOC3 TIMM10 TIMM44 TONSL TOP1 TOP2A TPT1 TRAPPC1 TRAPPC3 TRMT112 TRRAP TSLIG1 TSR1 TTC27 TTI1 TUBB TUBG1 TUBGCP2 TUFM TXNL4A U2AF1 U2AF2 UBA52 UBL5 UBTF UPF1 UPF2 USP39 UTP20 UTP23 UTP25 UTP4 VARS1 VCP WDR12 WDR3 WDR33 WDR43 XPO1 YARS1 YARS2 YJU2 ZPR1

Column: 41467_2025_65304_MOESM7_ESM.xlsx-Anoph_fitness_genes-Unnamed_12
Genes (354): AARS1 ABCE1 ABCF1 ACTB ACTL6A ADSL ADSS2 ALG1 ANAPC2 ANAPC4 ANAPC5 ARCN1 ARIH1 ARL2 ATP2A2 ATP5F1A ATP5F1C ATP5PO ATP6V0C ATP6V1A AURKB BUB1B BUB3 BUD23 BUD31 BYSL CCNK CCT5 CCT6A CCT8 CDC16 CDC20 CDC37 CDC73 CDK1 CDT1 CEBPZ CFL1 CHAF1B CHEK1 CHERP CHMP2A CIAO1 CIAO2B CIAO3 CLNS1A CLP1 CLTC CMPK1 CMTR1 CNOT3 COPB1 COPB2 COPS3 COPS6 COPZ1 COX10 COX15 COX5B CPSF1 CPSF2 CPSF3 CPSF4 CRNKL1 CTPS1 CTR9 CYCS DDB1 DDOST DDX18 DDX27 DDX55 DDX56 DGCR8 DHPS DHX37 DIMT1 DLST DNAAF10 DNAJA3 DONSON DPAGT1 DYNC1I2 EEF2 EFTUD2 EIF2B1 EIF2B3 EIF2B5 EIF2S1 EIF3A EIF3D EIF3I EIF4A3 EIF5A EIF5B EIF6 ELAC2 ELL FARS2 FARSB FAU FNTA FTSJ3 GABPA GAPDH GFM1 GMPPB GMPS GPS1 GSPT1 GTF2B GTF2H2C GTF3A GTF3C1 GTPBP4 HARS1 HCFC1 HDAC3 HEATR1 HSD17B10 HSPA9 IARS1 IGBP1 IMP3 INTS3 INTS8 INTS9 IPO13 ISCU KANSL3 KARS1 KAT8 KIF11 KRR1 LARS1 LAS1L LONP1 LRR1 LUC7L3 MAGOH MASTL MCM3 MCM3AP MCM4 MCM7 MDN1 MED18 MED30 MEPCE METTL16 MRPL38 MRPL45 MRPL46 MRPL53 MRPS14 MSTO1 MTG2 MYC NAA10 NAA38 NAA50 NAPA NARS1 NAT10 NCBP1 NCBP2 NDUFA13 NELFB NHP2 NIP7 NKAP NLE1 NMD3 NMT1 NOL10 NOL11 NOL6 NOP2 NOP56 NPLOC4 NUDT21 NUP155 NUP88 NUS1 ORC6 OSGEP PABPC1 PAFAH1B1 PAK1IP1 PCID2 PFN1 PGGT1B PHF5A PLK1 PMPCA POLA2 POLR1B POLR1C POLR2E POLR2G POLR2L POLR3H POP1 POP5 PPA1 PREB PRELID1 PRELID3B PRIM1 PRMT1 PRPF31 PRPF38A PRPF4 PSMA2 PSMA3 PSMB2 PSMB4 PSMC2 PSMC3 PSMC5 PSMC6 PSMD1 PSMD11 PSMD12 PSMD13 PSMD14 PSMD3 PSMD4 PTPN23 PUF60 PWP2 RACGAP1 RACK1 RAE1 RAN RBBP6 RBM8A RCC1 RCL1 RHEB RMP64 RNF20 RNGTT ROMO1 RPA2 RPL10A RPL11 RPL12 RPL13 RPL18 RPL18A RPL24 RPL27 RPL27A RPL30 RPL35 RPL35A RPL36 RPL37A RPL4 RPL6 RPL8 RPLP0 RPLP1 RPLP2 RPS12 RPS13 RPS15A RPS16 RPS19 RPS2 RPS20 RPS21 RPS23 RPS3 RPS4X RPS5 RPS6 RPS7 RPS8 RRM1 RRP12 RRS1 RTCB RUVBL2 SAMM50 SARS2 SART3 SDAD1 SEC13 SF3A2 SF3B2 SF3B3 SKP1 SLC35B1 SMC2 SMU1 SNAPC4 SNRNP200 SNRNP70 SNRPA1 SNRPD1 SNRPD2 SNRPD3 SNU13 SNW1 SRSF2 SUPT5H TAF6 TARS1 TELO2 TFAM THOC2 THOC3 TIMM10 TIMM44 TONSL TOP1 TOP2A TPT1 TRAPPC1 TRAPPC3 TRMT112 TRRAP TSLIG1 TSR1 TTC27 TTI1 TUBB TUBG1 TUBGCP2 TUFM TXNL4A U2AF1 U2AF2 UBA52 UBL5 UBTF UPF1 UPF2 USP39 UTP20 UTP23 UTP25 UTP4 WDR12 WDR3 WDR33 WDR43 XPO1 YARS1 YARS2 YJU2 ZPR1

Column: 41467_2025_65304_MOESM7_ESM.xlsx-Anoph_not_fitness_in_Dros-Human_ortholog
Genes (128): ACVR1 ADAT3 AK2 AKIRIN2 ALG6 ATP9B BAG6 BCL9 BMI1 BORA C1D CC2D1A CNOT7 CRLS1 CTCF CTSB CUX2 DNAAF10 DOP1A DPP10 DYNC1I2 EAF1 EPN1 EXO1 EXOC4 F10 FIGNL1 FKBP6 FOXB2 GAD1 GIGYF2 GMCL1 GPAM GTSF1 HARBI1 HASPIN HEATR3 HEATR6 HENMT1 HINT1 IPO11 ITFG1 IVNS1ABP KIF14 LPIN2 LSM1 LSM14B MAEL MCOLN3 MECOM MED21 MED23 MEN1 MYEF2 MZT1 NABP1 NEK8 NFAT5 NFYB NKAP OMD OST4 PBRM1 PHF1 PIGG PIGL PIWIL1 POC1A POLR1E POLR3D POU4F2 PPP2R5E PPP4R2 PSMC5 PTCH2 PTPN23 RABL3 RAD9A RBSN RCC2 RICTOR RMI1 RNF126 RNF2 RPL37A RPS14 SAMD12 SATB2 SCCPDH SEC63 SHOC2 SIAH1 SLC25A25 SLC26A11 SLC30A1 SLC6A16 SMAD1 SMAD4 SNF8 STIP1 STK40 STRADA STX5 TAF12 TARDBP TDRD12 TDRD5 TEFM TFPT TGIF2 TIGD2 TM7SF2 TMEM135 TMEM209 TRAPPC1 TRAPPC6B TSEN2 TXNDC15 UBTF UPF3A UQCC2 USP8 UTP20 WAS YPEL5 ZEB1 ZFX ZNF814

Column: 41467_2025_65304_MOESM7_ESM.xlsx-Anoph_not_fitness_in_Dros-Human_essential_gene_with_best_score; 41467_2025_65304_MOESM7_ESM.xlsx-Anoph_not_fitness_in_Dros-All_human_essential_gene_s
Genes (9): DNAAF10 DYNC1I2 NKAP PSMC5 PTPN23 RPL37A TRAPPC1 UBTF UTP20

Column: 41467_2025_65304_MOESM10_ESM.xlsx-Top_50_hits_Clodronate_screens-Human_ortholog_symbol
Genes (70): ACE ADCY5 AIFM3 ANKRD13D CLVS1 CYP4V2 DAXX DFFA EWSR1 FAM117B FBXL7 FLNC GALM GSTT1 GUCY1A2 HIBCH HNRNPR HSD17B12 HSPBAP1 HTATSF1 ICOSLG KIDINS220 KXD1 LCMT1 LRRC74A MASTL MCM9 MEPCE METTL17 METTL27 MNS1 MRI1 NOTCH2 NTAN1 NUB1 OVCH1 OVOL2 PAFAH1B2 PCNX1 PEX11G PFDN5 PGAP6 PIGX PITX3 POU4F2 PPME1 PPP2R1A PRSS3 QTRT2 RGN RIOK3 RNF17 RPS17 SAMSN1 SLC4A1AP SMCO4 SNX14 TENT4A TFB1M TMEM147 TRAF6 TRIM37 TSPAN33 UBXN7 URB2 WDR35 ZDHHC6 ZNF358 ZNF367 ZRSR2
